Paper: PMC9281918
Gene lists read by software from the paper's tables and supplementary files (Rummagene). Names were converted to human gene symbols, whatever the organism studied; row order is not kept.

Column: medi-101-e28681.nxml--Variables
Caption: of Urokinase, ICAM-1, and VEGFR2 were independent predictors for diagnosis after multivatiate analysis (Tables **4**)  Urivariate analysis of cytokines, Urokinase, ICAM-1, VEGF-C for predict sepsisIL-6IL-10CCL2/MCP-1IL-2VEGFVEGF-CVEGFR2ICAM-1UrokinaseTFPI
Genes (7): IL2 ICAM1 KDR TFPI IL6 VEGFA IL10
